Gene lists read by software from the paper's tables and supplementary files (Rummagene). Names were converted to human gene symbols, whatever the organism studied; row order is not kept.

Genes (12): PAQR7, ACSL4, ADCY1, BCAS3, ELK1, ANTXR2, ACOX1, NR3C1, NCOA6, GNAI1, TLR2, NR6A1
Column: Table2.xlsx-Table_S2-Supplementary_Table_2

Paper: PMC12808473
